Gene lists read by software from the paper's tables and supplementary files (Rummagene). Names were converted to human gene symbols, whatever the organism studied; row order is not kept.

Genes (426): ZNF107 RPS8 ELOVL5 RPS26 CLK4 CNDP2 C1orf115 PTPN4 LGALS9 TIMM13 NT5C3A SPATA20 SLC25A1 MDGA1 MPHOSPH6 MGMT ARHGAP24 ERAP2 ARL14EP RGS16 ERICH1 AGAP3 RPS23 FNBP4 LIAT1 PLTP NT5DC3 MAP3K20 TSPAN3 CD86 RPS25 SH3BGRL3 CCZ1B PPA1 HLA-DQB1 MXRA7 GM2A TOMM7 VAMP4 NSA2 SOCS5 RHBDF2 WBP1 ZNF85 DRAM2 PKHD1L1 CCT8 SYNGR1 CSTB PRR4 ADPRM COL9A3 CCDC66 IGFLR1 SEC61B VAV3 FCER2 YBEY EIF5A DNAJC15 MRPL32 PLEK UBA52 MIX23 RPS2 XRRA1 NDUFA3 ZC3HAV1 RPL23A SNRPD3 SEL1L3 SAXO2 CCDC163 CD81 COX6B1 RGS1 USF1 STIM2 IRAK3 RNGTT CFLAR U2AF1L4 TAPBP ARHGEF19 RPLP2 RPS3 LY96 HLA-DQA2 WARS1 H6PD AP1S3 DDIAS USP53 ITGB2 HLA-DPA1 CD96 C12orf57 HLA-A ITGA5 CD37 ZNF83 AKAP13 ALDH9A1 POLR1D GALNT2 MYLIP RPL27A TAPBPL COMMD6 BCL7A FCRLA MGST3 ACAT1 LTA4H MSMP RPS11 SLC16A4 LONP2 UGT2B17 AKAP7 RPL22L1 TLK1 NMI RPL36AL ITM2C NAA38 LAMB1 HLA-B MYBL2 TRMO PARP14 CENPV HOPX RPS10 ENO1 SLC15A2 GPATCH11 NUDT2 METTL8 DNASE1L3 HLA-DRB5 SQSTM1 DDT HOXB2 NT5E NT5C3B ZC2HC1A RNASE6 SS18L2 FANCA RPSA TRMT112 LCN8 ELP2 TSGA10 CARMIL1 EPSTI1 DHRS4 ACYP2 PKIG GNG7 UBE2J1 ATG10 VPREB3 JUP CEBPZOS RCSD1 ZNF302 TMEM120B CNOT6L TMEM50B DBNDD1 NEK8 P2RX5 TCL1B SCIMP GNPTG CDC42 HLA-DQA1 ZP3 L3HYPDH KRT10 SRSF10 RPS6 BCL2A1 SPSB2 YEATS4 BTN3A2 RPS9 TIFA DHFR COTL1 CIB1 HACD4 TMEM80 GDI2 HLA-C MDM4 CHURC1 DDX5 KDELR2 ANXA6 FCRL5 ELP5 PNRC2 THNSL2 SSBP4 FXYD5 TMEM258 PILRB CEMIP2 RIC3 CLEC4G IL16 NAPRT ANK1 GTF2H2 RPL28 OPTN FAM184B SLC7A7 SVIP BLK OSTF1 CCZ1 CORO1B FIGNL1 SESTD1 EBPL NQO2 SMDT1 ORMDL3 ACAP1 NAP1L1 CAST ACCS SF1 UQCRH TSLIG3A C9orf78 NSUN4 HEATR5B PARK7 TMEM204 POLR2J3 MILR1 LARGE1 RSRC2 BCAS4 MTARC2 CD52 MRPL53 GRHPR EVI2A KTN1 FAM111A RPS3A PEX6 SETD9 LST1 NME1 RPL13 MAST2 CD83 BTF3 SNRPD2 HLA-DRB1 PI4K2B RPL8 TIMM10 SH3BP5 ULK4 NAAA LIMD1 ATP5MC3 CHCHD2 REV3L RASGRP3 RPL10A HSBP1L1 FXYD7 TSTD1 RPL32 C11orf24 RPS24 SULF2 BRK1 DYNLL2 AHI1 CTSH SH2B2 IGLL5 NKX6-3 RPS12 ZNF506 UCP2 CYB5A REL PCSK7 GBP7 SMIM19 CRYBB2 ANXA5 MRPL21 NTPCR SANBR RBM26 CAPG RPS16 TPGS2 DCLK2 MZT2A LRRC37A2 BORCS7 HLA-F TUFM HSPBAP1 DOCK8 GPR155 ABCA1 ASPH SIDT2 RPS7 RPS19 PRKD3 TCL1A SIRAL2 FIS1 L3MBTL3 HSD17B11 GINM1 FCRL3 GYPC HLA-DPB1 ANXA4 RPS18 RPL3 MAF MGAT3 SKAP2 ECHDC2 BTNL9 REX1BD FADS2 SAR1A FAR1 DSP RPL14 MBP BBOF1 MYO7B RPL11 RAC1 TLE4 PHF11 DIRAS1 TCOF1 ITGB3BP AXIN2 CHI3L2 DYNC2I1 TMEM156 SH3YL1 CPOX EIF2A MYH11 PROM1 ARL17B GPM6A KYNU PLD6 POMZP3 ZNF502 FAM177B PPIA GSTT1 STMN3 DDX11 CLN8 ICA1L CORO1C CALHM6 HLA-DQB2 ZDHHC19 GATM ANKDD1A FCRL2 HMBOX1 TMEM230 LIMS2 LAMTOR4 NME4 ARL16 ARL11 EAF2 HIGD2A ZNF266 NCF4 POLM MRPL42 RABAC1 ZNF254 VAMP2 GCC2 SELL GSTM4 GCNT2 ISCU CCDC126 BICD2 LSM7 ARHGEF3 RPL12 PPIL3 SAMD12 RPS5 LY86 ITM2B TUBB6 VCL SURF1 CPNE1 KIAA0040 SDK2 TBCA CCT3
Column: 12672_2025_2291_MOESM1_ESM.xlsx-Bin-Table_S1_The_SMR_and_HEIDI_test_results_about_genes_expression_and_colorectal_cancer_in_immature_and_naïve_B_cells; 12672_2025_2291_MOESM1_ESM.xlsx-Bin-Unnamed_2

Genes (329): TSTD1 LEPROT PSPH SH3BGRL3 SLC25A29 CHCHD2 ITGB3BP SCGB3A1 GRHPR PHGDH PILRB FAR1 SNRPD2 CCZ1B IGFLR1 HLA-G CRYBB2 RPS3 SF1 ELP5 RPL12 OPTN MTARC2 AKAP13 EAF2 RPS25 SLC15A2 ISCU TOMM7 NT5E FDFT1 RPL27A CORO1C RNF144B HSPBAP1 ACYP2 DDT FAM184B NCOA7 RPS19 PNRC2 CCDC85A FADS1 RPS11 RASSF6 RPL32 C11orf24 TSPO GBP7 SEC61B BCL2A1 OSTF1 CALHM6 GNPTG PKIG SPATA20 CAST LIAT1 CD52 GYPC RPS18 LSM7 TTC32 CAMLG SEL1L3 LIMD1 XRRA1 FIGNL1 MPHOSPH6 ARL17A RNASE6 ORMDL3 SLC43A1 RPL8 UPF3A L3MBTL3 RPS10 ITM2C PLTP GPM6A CEMIP2 UBE2J1 PPA1 RPL23A ZNF600 SNX10 HLA-DQB1 NAP1L1 CCDC92 RSRC2 FCRL5 CAPG JUP SVIP ARL16 NAPRT STMN3 MGST3 ARHGEF3 SIRAL2 CCT8 ERAP2 ZNF302 CPNE1 ZNF100 ECHDC1 KDM4B LIMS2 GM2A TMEM258 HLA-DPA1 FXYD1 RPS14 RPS16 CTSH KIAA0040 USP53 CDC42 GCC2 KLK1 RPS3A NAGK DNAJC15 HACD4 LY86 RPS5 UCP2 DHRS4 NAA38 TAPBP CD37 NUDT2 PARP14 COL9A3 HLA-B C2CD2 ITM2B ASCL2 SMDT1 SLCO5A1 RPL10A EVI2A SH3YL1 MTDH GSTT1 LCN8 RPS9 ZNF85 BTNL9 MCM5 TIMM10 HAGH CEACAM21 COMMD6 ZNF418 TUBB6 TRMT112 COX20 VAMP5 FADS2 BLK RPL28 LAX1 RPS23 HLA-DQB2 SMIM19 FNBP4 RAC1 PRKD3 CARMIL1 POLM ATP5MC3 G3BP2 CIB1 CCZ1 HLA-DRB1 ARL14EP METTL8 SAXO2 NDUFA3 YWHAB ATP23 LHPP CCDC126 TBCA ZC2HC1A HLA-C EPSTI1 MGMT TLK1 BCAS4 WARS1 RABAC1 PSMB9 UQCRH PAX8 LAMB1 RPL36AL LGALS9 EBPL GPATCH11 RPL11 TMEM156 HLA-DRB5 BIN1 YBEY ZP3 SURF1 ANK1 HLA-DPB1 DDX11 ERICH1 MRPL34 NMI MRPS6 PLEK KHDC1 USF1 SULF2 RPS26 EML6 SYNGR1 HSBP1L1 PPIL3 FAM177B FXYD5 CCDC163 MRPL53 HIGD2A TMEM50B CYB5A TEN1 NQO2 HLA-F BICD2 TMEM273 MYH11 SLC25A1 MDM4 MANBA C20orf204 CCDC88A CORO1B GTF2H2 DOCK8 PKHD1L1 VAMP2 CSTB ANXA6 EIF5A MIX23 LY96 BTN3A2 AP1S3 HMBOX1 PRDX2 ITGB2 ZC3HAV1 DRAM2 ENOSF1 CHI3L2 CHPT1 NSA2 HEXD U2AF1L4 RPS6 RPL13 RNGTT RNASEH2C RPS24 ATP8A1 RPS8 CNDP2 SESTD1 DEGS1 POLR1D CHMP4B MZT2A HLA-DQA2 RPS7 SQSTM1 POU2AF3 PSTPIP1 FCER2 TSPAN3 HLA-A MRPL21 SAR1A HLA-DQA1 NDUFA10 RASGRP3 MYBL2 RGS16 DDX5 CD96 LILRB1 ARHGAP24 MDGA1 EXT1 AHI1 LGMN RPSA RPS2 NMRK1 ZNF208 SCIMP COX6B1 REX1BD SMPD3 RPS12 NT5C3B TUFM RPLP2 KRTCAP3 PPIA ANXA4 TLE4 CCT3 CAPN12 ELOA ELP2 POMZP3 PLD6 LARGE1 ADISSP KDELR2 FAM167A FCGR2A DIRAS1
Column: 12672_2025_2291_MOESM1_ESM.xlsx-BMem-Table_S2_The_SMR_and_HEIDI_test_results_about_genes_expression_and_colorectal_cancer_in_memory_B_cells; 12672_2025_2291_MOESM1_ESM.xlsx-BMem-Unnamed_2

Genes (1717): BBS2 PHACTR4 KCNN1 GPX1 ACTA2 ANXA11 ICA1L IPO9 CDC42 VOPP1 CHCHD10 H1-3 ISG20 TMEM80 ARHGAP44 GLYCTK HEXD PDIA6 LCLAT1 SCIMP GPR180 RGS14 ACP5 NTPCR CDC16 DRAM2 ST6GALNAC6 C15orf61 PPIE MYL5 SMCO4 FUT2 NINJ2 TAPBPL SAMD10 RINL SRP14 LRP6 KHK RPSA ANXA5 TPGS2 CLEC11A PSMD2 POLM HLA-DPA1 PI4K2B PFKP TMEM97 ZSCAN9 GSTP1 SPINK2 RNF168 MRPL19 SHMT1 ZNF783 SMAGP DDRGK1 PGGHG ASB8 PCM1 EPHA4 GSTM4 SNX18 TTC3 HIVEP3 SMDT1 COX4I1 PIP4K2A MBOAT1 GDPD5 CD151 RPS16 FADS2 LST1 ADI1 IP6K2 SPCS1 HEBP2 RBM20 SERPINB6 TSHZ2 PRB3 MZT2A RPS8 MX1 STK4 YBX3 CYLD UTP25 IMPA1 FUBP1 AGA KRT73 HIGD2A PCBP3 FBXO25 KHDC1 DPYSL4 ORMDL1 ZBTB32 MTUS1 TTC39B PWWP2A MAP3K7CL CCDC82 RPS19 LAMTOR4 SLC35F3 MAP6D1 PLEK MDH1 SERPINE2 MRPL53 DDTL PAFAH1B2 PSME4 TNFSF10 CCSAP XRCC2 FAS TRIB2 GPR155 RNF217 SETD9 MAX SLC2A11 DARS1 HDHD3 MDM4 F5 WWP1 FOXN2 TMEM50A ARHGAP15 LIPT2 DDX42 COX11 MICU3 ISM1 ZNF593 FRRS1L RPS6 ASB6 XYLB CORO1B IFT88 GDI2 UQCC2 COMMD7 PARVB TIAM2 EEF1D LY86 TSLIG3B EPC1 AKIRIN1 ZNF396 UACA LAMB1 HSD17B11 CTSF TNNT3 SF1 TMSB10 CHMP3 SNRPC ZNF507 SCAMP3 EGLN3 RGS12 HDGFL3 CLBA1 WDR41 UBA6 CELA1 DEMA1 CHPT1 POR MTRF1L CHAF1A IRAK1BP1 HKDC1 HLA-G ZNF160 RBL2 PCBP2 CFL2 AKR1C3 MAJIN RDH13 TCEA3 PRKCB KTN1 RPS10 POLE2 CCDC122 PRPF6 TMEM50B YME1L1 AZI2 ZC2HC1A PAN3 CARS1 CRYZ RAD51C ADPGK PTTG1IP CHI3L2 PANK4 ISCA2 ARL6IP4 LIMD1 SARDH MRPL14 CEP15 WDSUB1 ANXA6 GSDMD NELFCD SUSD4 IRF6 A1BG KRTAP5-2 TMEM106C GSDMA STX8 CSGALNACT1 CASP8 FGL2 TUFM ZNF429 HNRNPU C9orf72 SYTL2 ZNF254 RPL23A RNF8 RPS26 KIF16B NOSIP USP10 TMEM204 RPS14 TXK ETFDH SLC12A5 EMC2 NSF NR2F6 TIPRL SESN1 GPA33 CALHM6 GNMT DNAJA3 ZNF264 DCAF4 AKR1C2 MIDEAS EI24 SPSB2 HLA-F ARHGAP21 MAPDA CCND1 CAMK4 SAAL1 IL6ST CRYGN SPATC1L TRIM4 ZNF586 FMN1 SYCE1L CCDC50 CEMIP2 ATP2C2 SMARCB1 NLRC5 TC2N IKBIP PPM1M CALR IKBKE GTF2F1 NSUN4 EPB41L3 MRNIP SDK2 CD164 CCSER2 NDUFB2 GGNBP2 BACC1 PGAP6 NUCLEOLIN ADAT1 CD101 HOXB4 PARK7 MMEL1 SLC22A31 BUD23 ZNF502 UPF3A HLA-DMA PLCH2 CMTM7 IKZF1 CDC7 GSTT1 AP1S1 PDK1 TWSG1 ITGB2 KANK1 TP53I11 COA6 COQ6 RBM11 COX6B1 SNRNP35 HLA-DQB1 NUDT14 CTNNA1 PDS5B SAYSD1 CENPU RNF212 RNF13 USP36 CRYL1 SLC25A51 HADH ELOVL5 SLFN5 CCDC66 ARRDC4 ZBTB38 NCOA4 TRIM66 CLIP3 PGBDF ATF4 NCF2 CRHR1 STX2 EIF3G EPS8L2 DMAP1 NUDT2 RFTN1 CHCHD2 SSBP4 RMI2 TPST2 C10orf95 ICAM3 ACAA2 SLC41A3 LLGL1 RFLNB GNPTG ZSWIM7 DUS3L DBNDD1 HLA-C GFM1 EVI2A CFAP95 UNC45B DIP2A HSD17B12 FAM241A SPNS1 SCAPER TMEM258 GPR18 VAMP2 STK32C FCGRT SLC26A5 YWHAB UBE2B HELLS SLC25A3 HEATR6 UBE2L3 IRF3 FXYD2 PRELID1 TNFRSF14 PPFIBP2 COX14 RICTOR TYW2 SH3GLB1 VPS28 CD3G BPGM DGCR6 TMTC4 KIAA1328 PI16 IFIT5 CSNK2A2 SNX9 EPHB6 MKRN1 HSBP1L1 DHRS7 PAXX TRAPPC6B ADCY3 INO80B ARPC5L SURF1 NSUN2 SULF2 P4HA3 EPSTI1 PIGP ARPC4 SLC7A5 SLC2A4RG CISD1 GALT ARSA RPRM HTATIP2 TLK1 UBASH3A CAMLG UTS2 PTEN TOMM20 CTSW CCT3 VMA12 ST6GALNAC1 ANAPC13 MGRN1 PLEKHA1 PDE7A ACSM1 ALDH9A1 CNKSR1 ANKH CD6 ZNF155 PDS5A CCND3 C15orf40 DDX55 NME1 ADAMTS6 TBC1D4 TMEM244 NDUFA12 SUCLG2 MANBA PAX8 NXPE3 IGHMBP2 ZNF391 HERPUD2 SKIC2 PRKAR1B MACROH2A1 KLF13 NUB1 COQ5 TCN2 PPIL3 SH3BP5 MX2 GFPT1 INAFM1 SAT2 GNB5 RAMP3 SNRPD2 BTN2A1 NELL2 PARP15 NLRP2 USF1 CKB KIF2A SPATA32 SERP1 FAM153A MRPL34 ANK3 FBXO10 ATP8A1 DTNBP1 TSKS SCRN2 LPAR3 SIRPB1 RETREG2 BTN3A1 BANF1 KNOP1 NT5M C6orf62 CAPG CCDC88B ATG10 PYHIN1 CES1 PTGER2 SLC22A5 TMEM120B COX7A2L KCNAB2 SNX25 POLR1D MYO5C ORAI1 COMMD6 DNAJA1 SOCS2 TNFRSF1B TPI1 SPATA24 MRPL32 EXOSC7 RLN1 CD53 PRDX5 ATP10A CAST COL6A1 SCGB3A1 VRK3 ADA ZYX RABAC1 URGCP CHCHD5 HVCN1 RIC3 SELENOW MC1R ATP8A2 BCAS4 AKAP12 CPSF2 MGST3 HPCAL4 YEATS4 NAAA NQO2 FKBP1B GSTM3 DAGLB LIMS2 ZNF257 MRPL18 SLC12A7 MPV17L2 PADI4 GNG8 SAMD12 ZNHIT6 FANCA RHOF PIERCE2 NPIPA5 IGSF22 PSMB9 DSTN GTPBP8 PTCH1 CARS2 RWDD1 SIVA1 INPP4B NPRL3 RPS3A FN3KRP SRI FKRP TUBA1B CD3E FNIP2 ATP6V1E2 GOSR2 GRAMD1A CPNE3 COMMD5 RHOC CENPP GPX7 RYBP RPL36AL CRELD2 LURAP1 NCAPG2 TRMO IFT38 USP44 AK1 TNFRSF10A NPHP3 HSDL2 DDX6 NME6 MTR PHGDH RNF145 YIPF5 MT3 GBP5 CALM3 RNF157 SPPL3 PARP14 STYXL1 PABPC4 ACBD3 CD55 RGS10 MPZL2 PRR4 KLHDC4 ALOX5AP NIT2 CLN8 ING5 DHX32 ADCY7 H6PD SFT2D1 POLI ZC3H8 EIF5A ZNF584 TIFA LGALS3 ZNF83 ZNF879 CTSH LDAF1 VAMP4 HMBS PSMG4 G3BP2 RABL2A DCP2 HOPX ZDHHC4 ENOSF1 ZNF506 MCF2L2 CBR3 MCUB PDZD8 CDC42EP3 WIPI2 CHRNA1 ENDOD1 CNIH4 IFI27L2 FAR1 VAMP5 RPL27A UBA52 EDN3 CROCC FRMD4B IL32 RTCA IGFBP3 RPS24 ZNF266 ACTR2 TMEM41B CENPK NPAT SYS1 ARRDC5 ITGB7 TRIQK PRDX2 L3MBTL3 NAP1L1 GRTP1 TULP2 PLEKHA5 RBAK-RBAKDN RPL3 PSMB11 CRLF3 BIK FBXO2 KIR3DL2 UFSP2 ARHGEF3 CMSS1 ACTG1 TRABD2A ARHGEF5 SNX11 PHOSPHO2 MPI LYRM4 IGLL1 PCED1B NMRAL1 ESD NCF4 GTF2H2 SAMD3 SLC25A37 GHRL NSA2 ARSG DR1 CTLA4 NDFIP1 SESN3 FIS1 GHITM DAD1 MYCBPAP CST7 AKAP10 PSMF1 RTN4 PRP4K RPS18 PRKD3 CARMIL1 CAMKK2 ZC3H3 IAH1 FADS1 CBR1 CSTB CDO1 STOX1 BLVRA ELMO1 ANKDD1B THOC3 LIN52 LBH TMEM71 DCTN5 RNASET2 RFC4 ZNF552 RPL12 LRRC75A VWDE FNBP4 SAR1A TAFA1 THRA RAPGEF6 N4BP2 GTF2H5 SESTD1 BIN2 RNF24 TGM4 PBX3 CTSL TSTD1 CCDC163 MLF2 STYX BCL2L14 LPIN1 AK5 PLGLB1 UBE2I GDE1 YWHAH ANXA2R DEAF1 KGD4 TBCD ANGEL2 SCFD1 VMAC TNFSF13B DDX5 RPS6KA2 GSTM1 HEBP1 FAM13A DRAP1 RIBC2 CIBAR1 MYH11 ERP29 SP140 ARHGEF35 AKAP8 LDHC UFL1 B4GALNT3 SP110 HYI EPHX2 GNPTAB DAZAP1 GTF3C3 SAXO2 KDELR2 LY75 NEIL2 GALNT2 LEPROT ZMAT3 SNRNP25 NUDT12 DDX59 IFITM3 FYB1 PCMTD1 MINDY2 METTL18 MAP2K1 G3BP1 INSR RNASEH2C JHY BCAS1 THNSL2 IL24 S100B SLC7A8 STMN3 ADISSP ZNF684 RPH3AL RETREG1 LNPK CYP4V2 MRPL48 C9orf78 DNM1L SH3YL1 RTKN2 MRPL41 USP53 SPATA20 MICAL3 FAM117B NBPF3 GLRX5 ENC1 RAC1 AP2A2 CDCA7L TMEM14C NBPF1 ZNF600 XBP1 CHMP2B UBE4B GRIN2C ACY3 CCZ1 C4BPB IQSEC3 CLNS1A H2AZ1 NAA38 MCC NTAQ1 KIAA0040 NDUFA10 RAC2 MTSS1 SEC61B VCL HSP90B1 MS4A6A CHMP4A CRYBB2 CENPV HSD17B8 CEP63 ERGIC2 ATP5MJ AIF1 TPR ERO1A NDUFS5 UBE2E2 BTF3 MICA CHGB FAM43A DHFR CENPC MSH3 ALKBH7 UBE2Q2 CFAP36 ENO1 SP140L FOXRED1 CACNA1A RPS12 JAZF1 CHN1 NMT2 SMIM8 TRIM23 LSM4 MT1X NME4 TSEN54 ZNFX1 VPS53 TIMM13 ITIH4 SNAP29 ZNF638 SPMIP8 BRI3 PLPBP SLC25A29 PPA1 TXNDC15 C19orf12 FRA10AC1 POFUT3 AOAH UBE3C TMEM230 ERP27 GPCPD1 OCLN OXLD1 ARL16 AKAP5 NEK1 ABHD10 GSTO1 SGF29 SC5D C20orf96 CCDC152 MAN1A2 HDDC2 PHF11 TRIM35 MRPL54 IMP3 CBX3 ATP5MC3 SFXN4 NDUFA3 KRT2 THAP5 SLC38A1 ADIRF LRRC37A2 WASF2 MYADM ZNF568 CAPN12 METTL27 GLIPR1 SKAP2 GBP3 JAML ZDHHC24 ACCS ITGB3BP TAMM41 CHORDC1 RFT1 LMOD3 FBP1 OTULINL STXBP2 GIMAP4 ZNF737 HSPBAP1 RASA3 POLR2J TRAPPC4 PILRB RRP1B POLR2I ARPC5 PHLDB3 RBM6 HLA-DQA1 CNOT9 RDH5 NOP53 COG5 NBL1 TXNL4A C4orf33 LACC1 MTG2 MGST2 B3GAT2 FOXRED2 NDUFV3 GINM1 TTC16 HMBOX1 SMIM26 FREM3 RCC1L MORC3 LSM6 ADTRP SPATA33 EMP3 BDH2 GLIPR1L2 TMEM156 TTC32 LSM7 MPZL3 ZNF100 RPA2 TBCA WBP1L ZNF713 CNOT6 FCGBP IRS1 HELZ2 RPS27A RPS11 DDT PGPEP1 RAD54B SLC66A3 POLE4 YBEY LRRC7 ETFB PFN2 APOBEC3G PSTPIP1 LINS1 TSPAN32 DAZAP2 KLHDC10 RPS23 UPK3BL1 PCNX1 TECR FBXO7 MYOM2 ZNHIT1 EFCAB13 HACD4 RPLP2 ZNF138 BEGAIN TPRA1 HPS1 ERAP1 MRPS6 NT5C3B MYO15B WDR86 ARHGEF26 DUOX1 KBTBD11 GIMAP2 CENPW KLHL27 TSGA10 OSBPL10 ZNF677 LRRC27 PLA2G4C RSL24D1 SNX16 IMMP2L ZNF880 TNFSF8 CTSS FKBP11 ARHGEF10 HOXB3 ST3GAL5 GCC2 CERS4 ISCU ENTPD1 BLK UBE2D3 SOWAHC LONP2 VMA22 FST ARPC3 XPNPEP1 DDX60L DIXDC1 TFPT TMEM87B CMTM8 MRPL28 PPP2R1A ZNF516 MT1F PCSK7 ZNG1B RCSD1 DOCK8 SNCA NUCB1 KRT10 RPA3 PDGFB RHNO1 FBLN5 MPPE1 NTAN1 ZNF566 TXN2 PXYLP1 CCT8 PERP RPS2 USP7 KLHL20 PSPH RNF166 ATP9B NDUFB1 ZNF302 RASGRF2 GCK ARL17A RPL18A CDC42SE2 PDXK ACYP2 AKIP1 ZNF708 ANKDD1A ARL17B OSTF1 STMN1 PYROXD1 PSMB3 ZNF30 OXNAD1 SYNM SDR39U1 TOMM7 CDK10 FNTB ANTXR2 HIP1 EYA3 SULT1A2 METTL2B UROS SRR PTGIR GLI4 ZNF324 CCS MRPS21 CEBPG SELENOM TMEM128 HLA-DOB POP5 DENND10 ZNF793 TMOD1 PITRM1 NCBP2 LRRC57 GYPC PHYKPL ZNF773 NEXN ULK4 EPHX4 ANXA2 TPD52 IGSF8 TNRC6A SLC40A1 NME3 MEAF6 DISC1 GTF3A RPA1 TIMM10 EIF4E3 FAU GIPC1 GOLT1B VDAC2 CLK4 DGKQ KPNA4 SUSD3 ADHFE1 MAST4 ACAP1 AGAP4 SERPINB9 HLA-A CENPM SPAG7 CDK5R1 ATM BORCS7 SIRPG PYGB CD37 NT5C3A SH2D3A SOD2 SPRYD4 MRPL51 LRRC14 PLCE1 SMAD5 IGFLR1 GLTP DST SYNJ2 TLE4 SLC16A4 SUMF2 MEI1 MRPS18C MTHFR MYO16 MARK3 CNOT6L RPL13 LIAT1 AAK1 MRPL4 DCXR CDHR3 SPECC1 FAM184B CCNB1IP1 HAGH SLC25A24 CLEC18A EIF3K SAMD9L BRK1 GSTM2 ZNF749 THEM4 FUT8 BST2 KRTCAP3 DMAC2L C21orf91 ARHGAP5 ZNG1A RAB29 SYNC C11orf21 FAM229B KLHL42 ALPK1 CNOT11 MXRA7 MEOX1 CARD8 NMRK1 CDC42BPA H1-0 OCEL1 LAX1 PGS1 ZNF557 NOMO1 RPS5 GNG5 ZFP57 LDHA CIB1 EIF2B2 TMEM18 PARP1 THEMIS2 U2AF1L4 KRT1 ADARB2 CA6 TMED4 ARHGAP11A CYP2D6 RBMS1 MARCHF2 ATP1B2 MAST3 VASH1 AHI1 HINT1 ITPA GM2A SARS2 GGH ERICH1 JAKMIP2 CTSA ZNF595 FHIT SRGN IL18R1 TAF6 AP1M1 CEACAM21 MAN2C1 POLR1E RAB27B NPIPB3 RPL8 ATIC PGLS SRA1 TEN1 CTNNAL1 MGMT ATP5MC2 LILRB3 RGS19 IFI27L1 ROBO3 RAB4A ID3 PRDX6 ENTPD4 RPS3 OSGIN2 KBTBD8 TMEM273 ZP3 ARMH1 COA1 NOL9 KLF5 RPL11 RBM43 CEBPZOS HLA-DPB1 PMS1 NDUFA6 SERPINF1 ARID5B VSIR TMEM45B TPK1 ZNF419 PKIA DAP3 ZNF544 MARCHF10 FHL3 MPHOSPH6 RPL10A IQCB1 TRMT6 SUCLA2 GREM2 DAP PEX6 COMTD1 CLEC2B GYG1 RABL2B CAPN10 HLA-E MTERF4 AFDN RAMP1 PLEKHH2 CUBN NPC2 FTSJ3 TXN RUNX2 PLGRKT EIF2A CLHC1 TMED9 FTCDNL1 LYRM9 RPL32 CFAP97 SIRAL2 LPIN2 RGMB RPS7 DZIP3 BMAL1 HSP90AA1 LRRC37A MPHOSPH9 LCP1 MED4 SDSL FANK1 ADAM10 COL18A1 CCT4 KCTD11 AGTRAP SMIM19 ZNF717 C20orf204 MT1E GATC NUCKS1 SVBP MED19 HLA-DRB5 ZDHHC7 MTHFS NSG1 PLA2G2C RSU1 PSTPIP2 EID1 FANCF PSAT1 RPL28 ASL SVIP ABCD4 FAM181B PLAAT2 SNRPF ATF7IP2 ACER3 ISCA1 AFAP1 UBR7 GIMAP1 ZNF718 NSUN5 SLC67A1 RBL1 ASB15 GYPE C5orf63 TRIM16 REEP4 BIN1 KATNBL1 ARFIP1 MINK1 MIX23 ACP1 KRT72 NINL MESP1 ZNF587 QDPR HLA-B POLR2J3 LIPC MAL COX20 INF2 FLT4 NUP107 RPRD2 PTGR3 NCOA7 PRPF40A FDFT1 LIPT1 PPWD1 ZFP90 CD247 EEF1AKMT2 WDR73 PPAT SMYD2 CCDC127 GCAT MUC20 ACOT4 ZSCAN18 ADCK1 ZNF480 DHRS4 L3HYPDH PSD4 GINS2 ODF2L CASP6 RNF175 ADPRM PLCB2 IDH2 DNAJB1 INTS5 PLEKHO1 TBC1D2B SMARCE1 ZNF154 HSD17B14 RPS9 GJB6 REV3L GOLGA8A NAP1L4 PDCD5 ZNF786 PRDX3 ATP6V0E2 SLC25A26 ZNF85 SLX9 SLC44A5 ELP2 C14orf132 PNRC2 IMPA2 GLUL SRSF10 RPL14 KLHL6 COL6A2 COL5A2 ATP23 LRRC61 TTC12 CD52 ZNF652 EML4 TAGLN2 ERAP2 RRP7A POLR1H CFLAR GRHPR SEMA3A PPT1 SPG21 EBPL CD59 KLHL18 DNAJC15 MORN3 C1QTNF6 MRPL42 EXOC3 ACAT1 CMTM3 ECRG4 SPATA9 HEATR3 POMC MSRA MRPL21 HLA-DQA2 ABRACL MDGA1 STIM2 PDXDC1 GBP7 NMI NIPSNAP3A CKAP2 SFI1 ZC3HAV1 FAHD1 FIGNL1 UBE3B UBXN11 BTN3A2 ACVR1B DYNLL2 SLC18B1 GALNT10 ATF6 ETV7 DNAJC16 MRPS10 SNPH JMY MRPL20 NUTF2 XKR9 DIS3L CTSB B4GALT1 FGFR1 LSR EMB CPA5 APOLD1 KIAA1143 POMZP3 OSBPL1A ZNF559 C19orf53 IMMT ADAM17 NLE1 ELP5 SLCO3A1 RPS25 UBE2F MFF ADAP1 ASNSD1 GPR137B UQCRH PRMT2 SAMM50 PTPRN2 HAX1 SPOCK2 EEA1 CEBPZ BLOC1S5 ARL14EP PLEKHG5 TRMT112 PASK ENDOG CCZ1B MACF1 NUDT18 LDLRAP1 TESC ACAT2 ANKRD55 B4GALT4 SLC25A1 TAPBP DHX58 NT5E LRRIQ3 UCP2 SCCPDH SLC4A7 RCHY1 HBS1L D2HGDH DDX11 HOXB2 EEF1AKMT3 MLKL ZNF208 RPL22L1 KLHL5 CHURC1 TBC1D9B GBA1 LAIR2 ORMDL3 PTPN4 RSRC2 GAA C11orf71 CCDC167 NIPSNAP3B BBLN PM20D1 ABCG2 EFHB ZNF107 CPNE1 ADGRE1 LAMC3 SERPINB1 CELSR1 SRD5A3 NAPRT AVL9 MRPS33 DUT PDE9A TRAT1 MBP GSDMB DNMT1 ESR2 SUPT3H GPR160 ATF5 C11orf24 TUBB2A TECPR1 TSPO TMEM101 MT2A RPS17 PPIA BTBD9 CCDC146 XRRA1 FAAH SYNE3 NMB CCDC88C UBXN6
Column: 12672_2025_2291_MOESM1_ESM.xlsx-CD4NC-Table_S3_The_SMR_and_HEIDI_test_results_about_genes_expression_and_colorectal_cancer_in_CD4_naïve_and_central_memory_T_cells; 12672_2025_2291_MOESM1_ESM.xlsx-CD4NC-Unnamed_2

Genes (447): CDK10 B4GALT1 GBP7 PGGHG CHCHD2 ARHGEF3 MGMT TSPO SLC4A7 TMEM120B C11orf21 GSTM3 RPS8 SLFN5 AHI1 RAC1 PSPH LRRC61 UCP2 OCEL1 UTS2 EBPL C9orf78 TRMT112 SERPINB9 EVI2A MCC TMEM156 ARHGAP15 KNOP1 U2AF1L4 SLC25A3 PIGP FMN1 SYNM B3GAT2 PNRC2 LPIN1 SMDT1 ULK4 VAMP5 RPS2 FDFT1 PRPF6 MRPL54 GCC2 COL18A1 CARMIL1 DPYSL4 HOXB4 DRAM2 RHOF SYNC CHPT1 MYO15B CD52 MTUS1 HLA-DPB1 CHEK1 EXOC3 TXN HIGD2A GYPC RPS23 LGALS3 ATF6 NCF4 RPS7 YBEY ESR2 SAR1A RPS18 YBX3 CAST CDC42 CMTM7 CORO1B PBX3 ORMDL3 EEF1D DHRS4 RPSA NQO2 HLA-DQA2 ST6GALNAC1 ZC2HC1A TNFSF13B CFAP95 HLA-C NAAA DYNLL2 RBM43 THEM4 TRABD2A GDPD5 ACTA2 LAMB1 TIMM13 SELENOW FADS2 MGST3 NAA38 RNASET2 PSTPIP1 RILPL2 CHURC1 LPIN2 COG5 MYOM2 TMEM204 PTPN4 LIMD1 SF1 PRMT2 SERPINB6 BTN3A2 KRT10 GPR160 SLC7A8 H1-3 IL32 NME1 CAMK4 MRPL21 NT5C3A CASP7 ATP5MC3 BST2 PPA1 IGFLR1 RPS3A MDM4 ARL16 POMZP3 SNRPD2 FNBP4 SRP14 RRP7A DAZAP2 NMT2 RPS14 RPS5 CCDC122 HEBP2 TTC32 TLE4 MPZL3 ATP23 EEF1AKMT3 GSTO1 NCAPG2 EIF5A PDK2 RPL14 ELP5 GNPTG POLR1D BORCS7 UPF3A FADS1 SAMD12 SLC25A29 FAR1 PGAP6 ENTPD1 TAPBPL KCNAB2 NOP53 RPL32 RSRC2 UQCRH GDI2 CPA5 BTF3 ANXA6 SH3YL1 DDX5 NDUFS5 CCDC146 RPL28 L3MBTL3 MPHOSPH6 SMIM19 FKBP11 GSTT1 RPS6 RPS9 SH3GLB1 JAKMIP1 NINJ2 ATP6V0E2 TSPAN15 PRKCB FAM13A ABRACL TIMM10 ARPC5 ZNF593 EIF2A CALHM6 LAX1 MT1F ACAT1 RPS26 PSMB9 KIAA0040 ITGB7 GBP5 MYH11 KRT1 CMTM8 ZP3 FN3KRP FHL3 SLC35F3 MIDEAS FIS1 SNAP29 CCDC66 RPS3 HLA-DRB5 TMEM45B FAM43A ARL14EP DHX32 UBA6 NSA2 CCSER2 XBP1 SPSB2 RPS19 SRD5A3 ANXA5 STMN3 CCT8 NMI SPATA32 RNF168 NPC2 RIC3 SURF1 ZNF83 RPL11 PHLDB3 FGL2 PLEKHA1 RPL36AL CEMIP2 BRK1 PPIL3 PPIA NAP1L1 CD59 CCZ1 HLA-G COL5A3 SIRAL2 ISCA2 GTF2H2 BIN1 RPL27A NTPCR POLM PILRB SAMD3 RPLP2 HLA-A RPL8 ARL17A CENPK RPS11 CD151 ANKDD1A CNOT6L LMAN1 LIAT1 CLEC2B CTLA4 RPS12 LDLRAP1 HIVEP3 NAPRT COX7A2L SUPT3H CASP8 KDELR2 PSD4 PRDX6 NR2F6 MRPS18C ENOSF1 MDGA1 CIB1 FAM184B NUDT2 EPSTI1 GTF3A TSHZ2 HMBOX1 MGST2 LYRM4 ADA ZC3HAV1 DAZAP1 PRR4 DAD1 TXK NDUFA3 ANKRD55 CSTB HSPBAP1 DIP2A C20orf204 ZNF600 NT5C3B GRHPR ATAD3A PPFIBP2 MT2A GIMAP4 LSM7 DOCK8 LCLAT1 OXLD1 MRPL32 CLK4 PI16 ZFP57 TMEM258 ZNF584 TMOD1 CTSW SCGB3A1 CEBPZOS AIF1 GNG5 RPL22L1 TOMM7 PASK CCT3 RBL2 CCDC167 KRTCAP3 CELA1 PWWP2A IFI27L2 MT1X RTKN2 CD3G RPS25 CD37 ARSA CPNE1 LRRIQ3 RPS24 KTN1 ACCS SESTD1 COMMD6 SAXO2 ERICH1 CCDC163 RPS16 SULF2 ADAMTS6 EMB SLC67A1 CFAP97 EML4 MRPL14 RCSD1 NBL1 USP53 PARK7 RPL10A POLR2J3 RPS10 RPL3 CHN1 FBLN5 PRELID1 CEACAM21 HAGH MZT2A RBAK-RBAKDN ADGRE1 CRYZ ACYP2 UBE2F ERAP2 HOXB2 TMEM273 DNAJC15 CRYBB2 CA6 LEPROT PYHIN1 CCZ1B HLA-B ITGB2 NDUFA12 THEMIS2 NCF2 ATF7IP2 MRPL34 GSTM4 SPATA20 ZNF85 NMRK1 JAML SPATC1L RPL23A SKAP2 WIPI2 ITGB3BP DCP2 TUFM TBCA RPL12 TMEM230 DDT TMEM50B DAP ZNF302 NSG1 CTSL TPGS2 SFT2D1 COX6B1 TSTD1 GSTP1 VAMP2 RPL13 MT1E FHIT SUMF2 RABAC1 XRRA1 ANXA2 MANBA MIX23 PDXK CAPG FAU DDX11 OSTF1 SETD9
Column: 12672_2025_2291_MOESM1_ESM.xlsx-CD4ET-Unnamed_2

Genes (30): RPS9 HLA-B RPS2 FAM184B IL32 RPS18 ERAP2 RPL12 RPS10 RPS3A GCC2 CENPK RPS26 SULF2 RPS5 TOMM7 RANBP3 SMDT1 MFSD11 RPL8 SH3YL1 C6orf89 PPA1 RPL36AL SIRAL2 EIF5A ATAD1 RNASET2 MON2 RPL28
Column: 12672_2025_2291_MOESM1_ESM.xlsx-CD4SOX4-Table_S5_The_SMR_and_HEIDI_test_results_about_genes_expression_and_colorectal_cancer_in_CD4_T_cells_expressing_SOX4; 12672_2025_2291_MOESM1_ESM.xlsx-CD4SOX4-Unnamed_2

Genes (770): ACYP2 SAXO2 TUFM TMEM204 YBEY LYAR PCBP2 SRP14 CA6 CSGALNACT1 KRT1 CRYZ RNF24 CHURC1 NDUFA6 ZNF786 TXK CERS4 PDCD5 PARVB CHI3L2 ADGRE1 CD164 ZNF100 EEF1D ITM2C STYX CCDC15 SFI1 CHCHD2 MAST3 B4GALT1 CCL3L3 UBA6 SPATC1L MIX23 TMEM101 AKAP12 KLF6 MCC BTN3A1 KLF13 PNRC2 PRMT2 FHL3 ZNF584 CCSER2 H6PD CPNE1 ANKDD1B DR1 ZNF266 ARHGEF10 FHIT CD300A CBR1 RNASEH2C UCP2 SPNS1 GDI2 AIF1 ZNF593 GYPC FAR1 PLGRKT C21orf91 OXLD1 EIF5A SLC4A7 CEACAM21 DHRS4 EIF3G MRPL42 USP36 GSTT1 NUDT2 ACTA2 PTPN4 KTN1 PLEK MT1E CAMLG LRRC75A USF1 CFLAR TSPO TRMT112 NTAQ1 TMEM41B HSD17B12 ANAPC13 THEMIS2 RPS17 CD247 KRT73 RCSD1 SPRYD4 C11orf21 AKR1C3 TSKS SERPINB9 TSTD1 CEBPZOS SSBP4 MRPS18C EIF2A VIM S100P LPIN1 RTKN2 KLRD1 ACAT2 YWHAH PRR4 NBPF3 RPL32 HDGFL3 DAZAP2 PDXK NCF4 PPIE MBP PGGHG TC2N CHPT1 FAM13A ROBO3 GNLY MYO15B LAMB1 ZNF600 PI16 FGFR1 DAD1 IMMP2L CLIC3 TSGA10 CARS1 LYRM4 IL32 MDH1 CALM3 FXYD2 GIMAP2 CYLD RPS23 FCRL3 HOXB4 CARMIL1 ZFP57 SDHAF4 THAP5 PADI4 ARSA POLR1D ETV7 PDIA6 CNOT6L LCLAT1 CDK5R1 CDO1 RPS24 DSTN STK4 CELA1 MCUB PRDX2 CARHSP1 EMP3 TRMO YEATS4 ZNF85 RPL8 DDX11 UBE3C ZNF638 GSTP1 DPYSL4 HSD17B14 HLA-G AGA ANXA5 NT5C3B GTPBP8 CCZ1 DISC1 LRRC37A2 TMEM18 BTN2A1 CRYBB2 IFT38 INTS5 ZC3HAV1 MGST2 MRPL53 ACAT1 DBNDD1 RPL27A DOCK8 GJB6 EI24 CENPM PPA1 CTSW LSM6 SIRPG LPIN2 ICA1L RPS9 MPHOSPH6 AFAP1 RPS11 DRAM2 DYNLL2 ATF7IP2 HPCAL4 CBR3 DDTL NMRK1 EEA1 PLEKHH2 SLC25A24 NAP1L1 FKBP11 RSRC2 RPS18 TOMM7 RNF145 EDN3 NPC2 CEMIP2 NAP1L4 U2AF1L4 GIMAP4 TTLL12 SLFN5 BRK1 PPM1M ZNF83 EVI2A SLC7A8 RPS16 TIMM13 TRIM23 RPL22L1 AHI1 WIPI2 NME1 MTERF4 COG5 FMN1 COL18A1 PWWP2A FNTB MTG2 SPINK2 CCDC50 CCT8 GSTM1 ARHGAP15 NCAPG2 PSPH SPSB2 SPCS1 PFN2 PDE7A FCGBP SLC67A1 FAU FN3KRP TPGS2 SVBP STMN3 VWDE MRPL14 CCT3 DIP2A DCXR SMIM19 IKZF1 CDC42 XCL1 SCAMP3 MRPL21 SERPINE2 PPFIBP2 RLN1 PXYLP1 TRAPPC4 HEBP2 SFT2D1 LONP2 CTLA4 IFI27L2 ERICH1 SRSF10 RPS19 SURF1 TMEM273 RDH13 IFFO2 RPL13 DUS3L MGMT MRPL32 PCM1 NUDT18 NQO2 YME1L1 UBE2E3 UTP25 EEF1AKMT2 CSTB ATP2C2 CMTM8 PDXDC1 ISCA1 FTCDNL1 NINJ2 HLA-DQA2 GNPTG MT1F ZNF749 KRTCAP3 SYNC ORMDL3 GOLGA8A RPLP2 NDUFS5 TAPBP RPS26 POMC HNRNPU XBP1 INAFM1 DDRGK1 COX14 SUPT3H FGL2 BCAS4 INF2 TMEM14C CTSS ACY3 ADISSP CCDC163 BTN3A2 PGAP6 ARMH1 RPS2 ULK4 OSBPL1A LDLRAP1 SLC25A26 SELENOM PASK RNASET2 TSHZ2 SF1 RPS10 IQSEC3 PGLS GLIPR1 BANF1 FADS1 PHLDB3 CD52 RPL23A TNFSF13B ATP5MC3 SLC66A3 POMZP3 CYP4V2 PSTPIP1 CDK10 RBM6 UPK3BL1 IMMT CCDC66 POLR2J3 CTSL XRRA1 RPL14 ATG10 ZSCAN18 HMBOX1 AKAP8 B4GALT4 PPIA RPS14 CDC42SE2 TMEM45B HLA-A HLA-DQB1 CD101 ANKRD55 MPHOSPH9 CMTM7 CAPG HSD17B11 ACOT4 GBP7 ACP5 ITGB3BP GBP5 PIGP TAPBPL ADTRP ARL17A AOAH PLAAT2 SNRPD2 CORO1B C9orf78 PPWD1 GRHPR TMEM50A RPL12 MFF KIF2A CCDC152 BTF3 SESN3 CTSF KRT72 CASP8 FAM241A CEBPZ RPL18A IL24 ITGB2 PI4K2B SLC12A5 NSG1 NMI UBASH3A G3BP2 LIMD1 PHF11 GPR18 SAMD10 SMAD5 NSA2 PRPF6 NAA38 DDT FIGNL1 CCZ1B CPA5 NUCLEOLIN PRELID1 GTF2H2 ADAMTS6 SPATA20 ADI1 ZNF880 CD3G RPS8 VPS28 CD151 PSD4 IGFLR1 UBE2F GPR160 ZNF302 SYNGR1 COA1 NDUFA12 HAGH SCD5 PCSK7 GLTP COX7A2L HLA-F RETREG1 SPATA32 ADA TNFSF8 ENOSF1 DNAJC15 DDX5 KCNAB2 DHX32 NUP107 NBL1 CRELD2 EPHX2 CALHM6 RBAK-RBAKDN ENTPD1 NMT2 THEM4 C15orf40 SH3YL1 YBX3 POLM SUCLA2 NOP53 SLC25A3 GSTO1 ORAI1 MX1 ATP5MC2 ASL SMDT1 ZNF502 DYNLT2B PTGIR UQCRH P4HA3 RPS5 TMEM156 KIF16B EML4 RPS12 MDGA1 HLA-C TEN1 SLC25A29 SRI GCC2 SAR1A MRPL34 TMEM258 SULF2 ST6GALNAC6 CES1 TIMM10 TSPAN32 SERPINF1 HIGD2A SAMD3 SRD5A3 RPL36AL MEAF6 SNRPC EBPL B3GAT2 ESR2 TMEM230 AGTRAP FAM117B ATP5MJ HOXB2 METTL27 VAMP5 LAMTOR4 RPL10A CFAP97 ODF2L SNAP29 CRHR1 ARL16 GALNT2 PDE6G RPS3 PHACTR4 MYO16 GLRX5 PTGER2 TLK1 CAMK4 DAZAP1 COX6B1 NABP1 CTNNAL1 ATM ELP2 OSGIN1 MANBA FAM184B S100B RPS6 ERAP2 PRKCB FST GLIPR1L2 HOMER3 USP53 ANK3 PRDX6 PKIA SAT2 KCNN1 SERPINB6 CCDC122 HLA-DRB5 CCDC167 TIPRL RBL2 TLE4 KRT10 TPD52 OSBPL10 UBA52 GRAMD1A MRPL18 L3MBTL3 RPSA CAST UBXN6 MYCBPAP VAMP4 GSTM4 TXN2 STK32C MORN3 RNF168 TTC32 RIC3 FIS1 WBP1L BORCS7 LIPC ITGB7 CLNS1A KLRC4 EEF1AKMT3 SMAGP RPL28 TBCA BNIP1 PLEKHA1 DIXDC1 NCF2 LGALS3 PYHIN1 NDUFA3 FOXN2 VCL CIB1 INPP4B CCSAP CLK4 MRPL54 BST2 MINDY2 ELP5 DCP2 UTS2 HSPBAP1 ARHGEF3 RPS7 MXRA7 ATP8A1 TBCD TMEM120B RFLNB CENPK C20orf204 ACCS LEPROT NUTF2 HLA-DQA1 SESN1 NAAA CLEC2B LRRC14 MDM4 HAX1 EPSTI1 MPZL3 CAPN12 SIRAL2 COL6A2 DARS1 ICAM3 RBM43 GNG8 OXNAD1 MZT2A JAML RETREG2 LSM7 EXOC3 RGS14 PARK7 ANXA6 NDUFA10 NR2F6 BIN1 NT5C3A PDE9A MYOM2 MGST3 ARL14EP FDFT1 TMEM50B MUC20 ZNF677 LLGL1 FADS2 SKAP2 GSTM3 ISCA2 MTUS1 LDHC TNFRSF14 RABAC1 GOLT1B COMMD6 SCGB3A1 ZFP90 RPL3 ATP23 AKIRIN1 ATP6V0E2 CARD8 OSTF1 STOX1 MACF1 PEX6 RAC1 ADAM10 DUOX1 DNAJA1 BTBD9 SESTD1 CFAP95 PPIL3 ETS1 CCDC146 ANKDD1A RPS25 EMB FNBP4 VAMP2 NAPRT SVIP HEBP1 UPF3A PGBDF NTPCR MT2A HIVEP3 ZP3 POP5 PAX8 KIAA0040 CRYGN LAX1 MT1X APOLD1 RPL11 PILRB ADPRM TMOD1 FBLN5 ERC1 HLA-B RRP7A NOMO1 FBXO2 TMEM80 SGF29 HACD4 SLC35F3 LIAT1 MYH11 B4GALNT3 FAM43A BLOC1S5 DNAJC16 LRRC61 SETD9 KDELR2 ARRDC5 RPS3A ARPC5 SLC25A1
Column: 12672_2025_2291_MOESM1_ESM.xlsx-CD8NC-Table_S6_The_SMR_and_HEIDI_test_results_about_genes_expression_and_colorectal_cancer_in_CD8_naïve_and_central_memory_T_cells; 12672_2025_2291_MOESM1_ESM.xlsx-CD8NC-Unnamed_2

Paper: PMC12033153 (part 1 of 3)
